Paper: PMC10939422
Source: Rummagene, which extracts columns of genes from supplementary tables. Genes are given as human symbols even where the study used another organism, and not in the table's order.

Column: csmvariants_supplementary_bbae065.xlsx-TableS12-TableS12_The_enriched_pathways_of_gender-related_csmVariants
Genes (36): AKAP3, AP3B1, ASPH, ATN1, CACNA2D1, CLCNKA, COL24A1, CXCL16, DDX11, DDX60L, FCGR3B, FOXD4, FRG1, IRF2, KRTAP4-3, KRTAP4-7, LDLRAP1, MUC4, MUL1, MYH15, NCOR2, NDUFS1, NPIPB6, PBRM1, PLIN4, POLR2J, PSMA1, PTGES3L, RAB3GAP2, RECQL, RECQL5, SALL1, SLC7A11, VEZF1, WBP1, YTHDC1

Column: csmvariants_supplementary_bbae065.xlsx-TableS13-TableS13_The_enriched_pathways_of_age-related_csmVariants
Genes (31): AARS2, ABCC4, AP1G1, AP3B1, BPIFB4, C1R, CCNE2, CRACD, CSMD3, DEK, FARSB, FBXW10B, KMT2B, LYSMD3, MBTPS1, MUC16, NDUFS1, NKTR, NMD3, OBSCN, POTEJ, SAMD9L, SENP1, SERPINI2, SLC7A11, SNX19, SYNE1, TMED5, WBP1, ZNF217, ZNF99

Column: csmvariants_supplementary_bbae065.xlsx-TableS14-TableS14_11_csmVariants_with_high_frequency_in_specific_cancer_type
Genes (10): ADAR, CSMD3, DEK, DMRTA1, EOMES, NIN, PFN2, PNLIPRP2, SMG7, TMEM161B
